Paper: PMC11306592
Source: Rummagene, which extracts columns of genes from supplementary tables. Genes are given as human symbols even where the study used another organism, and not in the table's order.

Column: 13679_2024_Article_561.nxml-Table_3-Gen
Genes (41): ACTB, ADH5, ALB, ALDH2, ANXA5, APCS, APOA1, APOB, ATP5F1B, C3, CAT, CKB, CRYAB, DES, DLST, ENO1, F5, FCGBP, FGB, FGG, GAPDH, GSTP1, HBA1, HBB, HSPA5, HSPB1, HSPB6, ITGA2B, LDHD, LGALS1, LYZ, MDH1, MPC1, MYL6, PARK7, PDIA3, PIP4K2A, PKM, SNCG, TPM1, VIM
